Paper: PMC3944256
Source: Rummagene, which extracts columns of genes from supplementary tables. Genes are given as human symbols even where the study used another organism, and not in the table's order.

Column: cddis201440x1.xls-Primary_Screen_Results-Supplementary_Table_1_Synthetic-Lethal_siRNA_DUB_Screen_for_Mcl1_antagonists
Caption: Click here for additional data file
Genes (90): OTUD5, PAN2, OTUB1, USP31, USP33, USP35, USP39, TNFAIP3, UBL5, USP11, PRPF8, USP46, UBL4A, ZRANB1, OTUD7B, USP29, UBTD1, USP51, JOSD2, USP25, USP38, USP43, USP4, USP50, UBR1, USP54, USP19, USP18, USP2, USP15, SENP2, USP8, USP48, UCHL1, USP14, USP36, OTUD7A, FBXO7, USP44, USP47, STAMBPL1, USP34, USP45, YOD1, OTUD1, USP27X, USP7, USP32, USP9X, USP22, UFD1, USP53, FBXO8, USP13, VCPIP1, PARP11, USP12, JOSD1, USP42, USP21, PSMD14, USP1, UCHL5, USP28, USP26, MYSM1, USP17L2, OTUD4, USP5, USP49, BAP1, USP16, COPS5, UBL3, USP3, USP10, USP37, USP24, UEVLD, ATXN3, USP20, UCHL3, OTUB2, USP9Y, USP40, USP30, OTUD6B, STAMBP, USP6, CYLD
